Paper: PMC9761069
Gene lists read by software from the paper's tables and supplementary files (Rummagene). Names were converted to human gene symbols, whatever the organism studied; row order is not kept.

Column: CAM4-11-5097-s003.xlsx-Sheet1-gene
Caption: the low‐ and high‐risk cohorts (including 24 upregulated DEGs and downregulated 475 DEGs) (Table **S4**)  Table S4  Click here for additional data file
Genes (261): JCHAIN ATP13A5 TF SLURP1 BPIFB2 MAP7D2 CD96 SPOCK1 GZMH CD8B CXCR4 DERL3 CLIC6 DOC2B SKAP1 UBD CXCL17 ZG16B VPREB3 VSIG8 SPINK7 TNFRSF17 IL34 CPNE5 SH2D1A BRME1 MYB CD2 SELL RPTN CD6 LOC102724971 SCNN1B ASPRV1 PCP4L1 IRF8 CD3E CXCL13 KLK14 KLK12 FAM3B CLDN17 RASSF2 PKDCC CLEC10A TCIM HS3ST6 MMP10 HPGD CD79A LHX2 NT5E ATP10B CD247 CEACAM7 TMSB15A CAPN14 PDCD1 IGLL5 RIBC2 COL23A1 PODXL2 SVIP DEFB4B PLAC8 IGL CD3G CLDN10 HAL LYPD2 MUC21 ENDOU MAP4K1 CIITA KRT2 CYP2W1 TBC1D10C PPP1R16B SPRR3 ZAP70 COL9A2 MUC5B DKK1 CD5 PTPRC CDKN2C VNN1 CD79B TMPRSS2 SYNGR3 ADH1C PLA2G4D SLAMF6 ARHGAP4 PIP IL17RB PRSS27 GZMM AREG JAK3 LAMC2 PRKAR2B SYCP2 EPHX3 SIM2 CSF2RB DUOXA2 DUOX2 IL21R CLDN3 SERPINB12 ACER1 LTF DHRS2 RBP5 GZMK RNF212 MYL4 TJP3 IKZF1 FUT6 MAL TESC SMOC1 PCP4 FAM222A PPP1R27 P2RY8 FOXJ1 LYZ GOLGA8A MZB1 BTNL9 BCL2 MEI1 JAML ALOX12B CD177 CD8A TENT5C MOXD1 CCR7 SLC60A1 PARM1 CCDC146 CRNN CYP4F22 FMO3 KLRB1 ARHGAP26 SPOCK2 OR2I1 FRZB RASAL3 NRTN CAPN6 CRISP3 POU2AF1 PPP1R1B CSF2 PNPLA1 SPIB LORICRIN FOLR3 ATP6V1C2 STATH SLC26A9 SIT1 CXCR6 FDCSP PIM2 ZNF683 GPR15 MS4A1 SPINK5 IL36A KRT24 CLEC2D FOXA1 TMPRSS11A IRF4 TREX2 ODAM NOTUM PLA2G2D L1CAM RNF225 PDIA2 S1PR4 DEGS2 KRT78 BPIFA1 SACK1E ARNT2 SERPINI1 MUC15 MGAT3 FN1 ATP13A4 TMEM150C C8G SELP CD48 IKZF3 RBP7 KCNS1 C15orf62 NPPC STAR ARG1 HLF ABCA3 VSIG2 TGM3 GPR143 PLA2G3 LAMA3 FMO2 SPDYC EYA2 ST6GAL1 TFF1 MUC4 NOS2 SLC7A2 ANXA9 NR4A2 FAM3D TMPRSS11B BPIFB1 SCNN1G CCL19 VCAM1 KRT4 ITGAL SOX21 TAGAP DMRTA2 CD8B2 ATG9B PSORS1C2 CYP4X1 KRT36 WNK2 MISP3 KRT13 PTGDS SPRR2F SELE TUBB2B SEPTIN1 CD27 IRAG2 CRABP1 REC8 STAG3 CXCR3 RNF222 SIRPG CALML5 NEFH

Column: CAM4-11-5097-s002.xlsx-Sheet1-Genes
Caption: be associated with pyroptosis were identified by literature mining and are reported in Table **S1**  Table S1  Click here for additional data file
Genes (33): TIRAP GSDME IL1B IL18 GPX4 PJVK CASP1 NLRP6 NOD2 CASP8 GSDMC IL6 PYCARD GSDMA CASP6 AIM2 GSDMD NLRP1 PLCG1 NOD1 TNF CASP9 ELANE NLRP3 GSDMB NLRC4 NLRP2 SCAF11 CASP5 CASP3 PRKACA NLRP7 CASP4

Column: CAM4-11-5097-s001.xlsx-Sheet1-pyroptosis-related_genes
Caption: interaction network between pyroptosis‐related genes and prlncRNAs is shown in Figure 2C and Table **S2**  Table S2  Click here for additional data file
Genes (28): GSDMA PRKACA PLCG1 NLRP1 TIRAP IL1B SCAF11 NLRP3 CASP4 NLRP6 GPX4 CASP5 GSDMB CASP1 GSDME NOD2 NLRC4 PJVK CASP6 NOD1 TNF AIM2 IL6 CASP9 GSDMD PYCARD CASP3 GSDMC
